Paper: PMC5994403
Source: Rummagene, which extracts columns of genes from supplementary tables. Genes are given as human symbols even where the study used another organism, and not in the table's order.

Column: fimmu-09-01190.nxml--Symbol
Caption: against numerous mitochondrial antigens are seen in patients with PV, as summarized in Table **1**  Mitochondrial autoantibodies in patients with PV with an incidence greater than 5% and OR > 2 when compared with healthy controls (10)PMPCBCYB5BCPT1BPMPCATIMM13CPT1AUCP20SLC25A5MIPEPTIMM22
Genes (9): SLC25A5 CPT1B MIPEP PMPCA PMPCB CPT1A TIMM22 TIMM13 CYB5B
